Paper: PMC10175027
Source: Rummagene, which extracts columns of genes from supplementary tables. Genes are given as human symbols even where the study used another organism, and not in the table's order.

Column: TCA-14-1316.nxml--Unnamed_0
Caption: of NGS showed little overlap of mutations between the two nodules except TB53 and RB**1**  Main detailed mutations and tumor mutational burden of the lesionsRB1TP53NFE2L2AKT2GNASLRP1BCDK4MDM2ERBB2KRASMUC16BRCA1TNFRSF11AMAP2K2Tumor mutational burden (TMB)
Genes (14): AKT2 BRCA1 CDK4 ERBB2 GNAS KRAS LRP1B MAP2K2 MDM2 MUC16 NFE2L2 RB1 TNFRSF11A TP53
